Gene lists read by software from the paper's tables and supplementary files (Rummagene). Names were converted to human gene symbols, whatever the organism studied; row order is not kept.

Genes (35): AOC1 ASPNAT BRDT CD8A CDKN1C DGKH DNM3 EGR2 FBXO27 FOSL1 FOSL2 FOXH1 GAS1 LMX1A LRRC8E MMD2 MSC MSX1 NPR3 OTOGL PDE3A PTPRM PTX3 RAMP3 RASEF RGMA SIGLEC8 TFF3 TNFAIP6 TNN TREM1 UBD VWA2 WDR4 ZFYVE28
Column: 41598_2017_Article_821.nxml--Gene_name
Caption: results showed significantly differentially expressed genes (DEGs) between APFL and AP. A total of 2**1**  List of representative dysregulated genes between APFL and APLog2 (APFL/AP)RT1-A3MSCFBXO27MSX1RGD1561212SIGLEC8RAMP3ZFYVE28TNFAIP6AOC1TNNPTX3LMX1ARASEFLOC497963DGKHSLC7AL1DNM3LRRC8EVWA2EGR2FOSL2TREM1FOSL1GAS1WDR4PTPRMCDKN1CUBDRGMABRDTCD8AFOXH1PDE3ATFF3OTOGLNPR3LOC100360055MMD2CML3ALDH1A7

Paper: PMC5429720
